Source: Rummagene, which extracts columns of genes from supplementary tables. Genes are given as human symbols even where the study used another organism, and not in the table's order.

Genes (5): TRPV1, CNR2, GPR119, CNR1, GPR55
Column: ijms-21-03067.nxml--RECEPTORS

Paper: PMC7246936
